Paper: PMC9992461
Gene lists read by software from the paper's tables and supplementary files (Rummagene). Names were converted to human gene symbols, whatever the organism studied; row order is not kept.

Column: 41598_2023_Article_30957.nxml--Gene
Caption: we identified a large number of differential methylation sites (86,665 sites, p < 0.05; **2**)  Overview of included CpG sites in terms of location, gene annotation, and gene function of the 11 CpG-sites in the risk signaturePPM1DPANX1ENDOD1MAFMYH2
Genes (5): MAF, MYH2, ENDOD1, PPM1D, PANX1
